Paper: PMC9846571
Gene lists read by software from the paper's tables and supplementary files (Rummagene). Names were converted to human gene symbols, whatever the organism studied; row order is not kept.

Column: Table_1.xls-1-NFE2L2
Caption: In addition, FRGs (n=322) adopted in the present work were acquired based on FerrDb. **Table S1**  Click here for additional data file
Genes (273): MAPK3, CDH1, AKR1C2, MAPK1, CYBB, MMD, NR4A1, KDM4A, DCAF7, G6PD, TGFBR1, KRAS, CYGB, LIFR, TFAP2A, NFS1, KDM3B, PARP3, BECN1, PTPN6, HSF1, QSOX1, MTF1, NCOA4, GDF15, SUV39H1, SIAH2, PEDS1, PARK7, SELENOI, VCP, CD82, LCN2, FADS2, IREB2, IFNG, PGD, PRKCA, RARRES2, SLC7A11, HDDC3, CREB3, TOR2A, CAMKK2, LYRM1, RRM2, SLC1A5, RPL8, FTL, WWTR1, ARF6, FTMT, SIRT1, ALOXE3, ATF4, ACADSB, TRIB2, TFAM, PARP1, OTUB1, LCE2C, LPCAT3, AGPAT3, CGAS, PARP12, RPTOR, PARP10, TRIM46, TRIM26, ATM, AGPS, SMAD7, CPEB1, SCD, ACVR1B, KLHDC3, AKR1C1, DUOX2, DLD, CD44, SOCS1, MTCH1, ADAM23, PARP15, NUPR1, HRAS, PTGS2, BRPF1, PPARA, KDM5A, NRAS, NR5A2, CISD1, SREBF2, MGST1, DDR2, EGFR, SRC, CDCA3, PAQR3, NOX3, INTS2, SLC39A7, PARP4, PEBP1, AKT1S1, PRDX6, DECR1, USP35, BCAT2, CDKN1A, CDO1, PRKAA1, CREB1, FTH1, P4HB, BAP1, GPAT4, IDH1, PARP2, PLA2G6, GOT1, BRDT, FAR1, ISCU, SNCA, MDM4, SLC11A2, DNAJB6, OSBPL9, MLST8, CP, TF, ATP5MC3, SIRT6, TP63, PEX3, SIRT3, FBXW7, CA9, NF2, GCH1, PANX2, NOX1, ABHD12, POM121L12, TGFB1, CLTRN, LONP1, CIRBP, SRSF9, PIK3CA, FADS1, TTPA, MIB1, PDK4, MICU1, STK11, NOX4, TP53, HIF1A, GALNT14, PARP16, MYCN, TIMM9, PEX2, POR, EZH2, PARP8, CHMP5, ACSL4, SREBF1, FABP4, SQSTM1, ELAVL1, MUC1, VDAC2, AEBP2, ACSF2, ABCC5, PEX6, KIF20A, HMOX1, AR, FH, NCOA3, CREB5, ZEB1, MPC1, KLF2, ALOX15B, GSTM1, ALOX5, AKR1C3, SLC40A1, LAMP2, GPX4, AIFM2, GSTZ1, YTHDC2, TAFAZZIN, ELOVL5, GRIA3, CS, ETV4, CBS, PARP9, AHCY, GCLC, YAP1, PROM2, MTOR, HSPB1, BRD3, ALOX12, AMN, SMPD1, STING1, ACO1, RBMS1, CISD3, PHF21A, MDM2, GSK3B, ATF2, TNFAIP3, KEAP1, PTPN18, ATF3, BEX1, MYB, USP11, PML, PRDX1, PDSS2, PARP11, PTEN, PEX12, PARP14, FXN, BRD4, CHAC1, PHKG2, COPZ1, EMC2, NDRG1, BRD2, CHMP6, CYB5R1, CDC25A, ABCC1, ALOX12B, NEDD4, CAV1, STAT3, PARP6, SMG9, ALOX15, DHODH, CISD2, MAPK8, ACSL3, MLLT1, NOX5, IL6, NEDD4L, CHP1, PRKAA2, ACSL1, TFRC, DUOX1, CYP4F8, MEF2C

Column: Table_5.xls-工作表1-gene
Caption: database was adopted for analysis, with tow-parameter interaction relation being set at defaults ( **Table S5**)  Click here for additional data file
Genes (7): MDM2, PRKAA2, NR5A2, PEBP1, TRIB2, GCLC, ABCC5

Column: Table_2.xls-diff_adjp_1-Gene
Caption: as the significance level. And adjust P-values by Benjamini-Hochberg correction for multiple testing ( **Table S2**)  Click here for additional data file
Genes (196): MDM2, CYP4F8, CD44, TIMM9, PRDX6, ABCC5, PARP15, SIRT6, AKR1C1, P4HB, BRD2, AKR1C3, NEDD4L, NUPR1, MDM4, TGFB1, KDM5A, WWTR1, PARP10, MMD, NR4A1, ISCU, ALOX15B, MAPK1, BRPF1, ATM, NEDD4, USP11, POR, RPL8, SIAH2, KDM3B, KLF2, CREB5, ACSL1, TFAP2A, AMN, COPZ1, ACVR1B, MUC1, MICU1, PARP9, PHF21A, SIRT3, FTL, HRAS, NRAS, CD82, TNFAIP3, CDKN1A, LIFR, BCAT2, MEF2C, DLD, SREBF1, CYGB, PEBP1, HIF1A, FH, KIF20A, MTF1, CHAC1, TOR2A, SOCS1, CHMP6, MLST8, PARP8, FTH1, PML, TF, USP35, DDR2, NF2, CYBB, CDO1, NCOA3, ALOX12B, ACSF2, GRIA3, CDC25A, ALOXE3, MTOR, SLC40A1, STAT3, YAP1, EMC2, MAPK8, KDM4A, EGFR, PARP14, PGD, PARK7, FXN, MTCH1, CISD1, SLC7A11, VDAC2, ALOX12, RPTOR, PTEN, TFRC, BRD3, PRKAA2, CIRBP, ADAM23, FADS2, CBS, OSBPL9, INTS2, AHCY, LONP1, ACSL3, PARP12, MGST1, GOT1, ATF2, SUV39H1, PDK4, DUOX1, TRIM26, AEBP2, EZH2, MIB1, PARP2, RRM2, RARRES2, DHODH, CISD2, DECR1, GSTM1, YTHDC2, KEAP1, PRKAA1, ACSL4, SMPD1, GALNT14, TFAM, MYCN, HSF1, CREB1, PARP4, GCLC, FABP4, CP, PRKCA, SNCA, GPX4, SQSTM1, LCN2, ELOVL5, CPEB1, FBXW7, ELAVL1, TGFBR1, DNAJB6, AGPS, AGPAT3, AKT1S1, DCAF7, IFNG, IREB2, ABCC1, PPARA, SIRT1, KRAS, NFS1, CS, HMOX1, QSOX1, BRD4, CDCA3, ACADSB, HSPB1, ACO1, NDRG1, LYRM1, AR, VCP, SLC11A2, ETV4, ARF6, PROM2, TP63, CAV1, CREB3, TRIB2, G6PD, SELENOI, MAPK3, AIFM2, GCH1, CAMKK2, PIK3CA, NR5A2, IDH1, MPC1
